Gene lists read by software from the paper's tables and supplementary files (Rummagene). Names were converted to human gene symbols, whatever the organism studied; row order is not kept.

Genes (109): ADRA2A EDNRA GABBR2 NMUR2 CASR GPR4 ADRB2 NMUR1 GPR75 PTGER2 NTSR1 CXCR2 FPR1 FZD1 OXTR LPAR1 LPAR3 RXFP1 GPR35 HCAR1 GPR78 CXCR5 LGR6 BRD2 FZD2 GRM3 CCR10 ACKR2 PTGER1 C5AR1 HRH3 GPR50 GPR31 PLOD1 GPR19 MRGPRD S1PR1 ADGRG1 PTAFR GPR65 LTB4R FFAR1 S1PR3 ADRA2C CX3CR1 CRHR1 GPR141 TACR2 GPR34 CXCR1 TACR1 EDNRB CXCR4 ADGRF5 CXCR6 F2R C3AR1 GPR15 ACKR3 PROK2 CCKAR CCR5 TBXA2R XCR1 CCRL2 CCR4 GPR37 GPR55 CCR7 GPR18 CCR9 GPR176 GPRC6A CCR2 GRPR FPR2 QRFPR NPY5R CNR2 CCR3 CXCR3 PROK1 FZD8 AVPR1A OXER1 ADRB3 HTR2B FZD5 GALR1 GPER1 CCR8 GPR132 LPAR5 ADGRE1 CCR1 GPR161 LGR4 PTH1R CCR6 GNRHR LPAR2 HRH1 FZD7 NPY1R LPAR6 GPR171 OPN3 GPR39 GPR107
Column: biotech-14-00007.nxml-Table_1-Receptor

Genes (6): GPRC5D CCR4 CXCR4 SSR2 GNRHR SMO
Column: biotech-14-00007.nxml-Table_2-Target_Receptor

Paper: PMC11843943
